Gene lists read by software from the paper's tables and supplementary files (Rummagene). Names were converted to human gene symbols, whatever the organism studied; row order is not kept.

Genes (10): CDKN2A, DLAT, DLD, FDX1, GALNT14, GLS, LIAS, LIPT1, MTF1, PDHA1
Column: 1083423.f1.docx-1-gene1
Caption: Supplementary Figure 1: the gene expression, survival time, and DFS survival status of the TARGET dataset. The top scatterplot represents gene expression from low to high. The scatter plot distribution represents the gene expression of different samples corresponding to the survival time and survival status. The bottom figure is the gene expression heatmap. Supplementary Table 1: p values of GALNT14 expression in pan-cancer analysis. Supplementary Table 2: the expression levels of cuproptosis-related genes were strongly correlated in osteosarcoma  Click here for additional data file

Genes (10): CDKN2A, DLAT, DLD, FDX1, GLS, LIAS, LIPT1, MTF1, PDHA1, PDHB
Column: 1083423.f1.docx-1-gene2

Paper: PMC10681776
